Source: Rummagene, which extracts columns of genes from supplementary tables. Genes are given as human symbols even where the study used another organism, and not in the table's order.

Genes (284): A2ML1 AADACL2 ABCA12 ABHD12B ABLIM1 ACP7 ADAP2 ADGRF4 ADGRG6 ADTRP AFAP1L2 ALDH3B2 ALOX12B ALOXE3 ANK3 ANKRD22 ANO9 AP1G2 ARAP2 AREG ARG1 ARHGAP27 ARHGAP40 ASPRV1 ATP12A ATP6V1C2 AVPR1A AZGP1 BBOX1 BPIFC C1orf116 C7 CA2 CALML3 CALML5 CAMSAP1 CAPNS2 CARD18 CASP10 CASP14 CASZ1 CCDC85C CCN5 CD36 CDH1 CDSN CELSR2 CEP76 CERS3 CGN CHL1 CHMP4C CHP2 CMTM8 CNFN COL17A1 COMP CRCT1 CSF3 CST6 CSTA CXADR CYP19A1 CYP3A5 CYP4F22 DAPL1 DAPP1 DDIT4L DHRS9 DLX3 DMKN DNASE1L2 DSC1 DSC2 DSG1 DSG3 DSP DUOX1 DUSP22 DUSP5 EFNA1 EIF1AY ELMOD1 ELOVL7 EPHX3 EPN3 EPPK1 EPS8L1 ESRP1 ESRP2 ESYT3 EVI2A EVPL FAM110C FAT2 FGFR3 FLG FLG2 GALNT13 GAS7 GATA3 GATM GFOD1 GJB6 GNAL GPR87 GPX3 GRHL3 GSDMA HAL HOOK1 HOPX HOXB4 HOXB5 HOXB7 HOXC8 HPGD HPSE HRNR IQANK1 IVL JUP KCNC4 KDF1 KLC3 KLK1 KLK13 KLK6 KLK7 KPLCE KPRP KRT1 KRT10 KRT14 KRT16 KRT23 KRT5 KRT6A KRT6B KRT6C KRT77 KRT78 KRT80 KRTDAP LAD1 LAMB4 LCE1B LCE1C LCE1E LCE2A LCE2B LCE2C LCE3E LCE5A LCE6A LGALS7 LGALS7B LGALSL LLGL2 LORICRIN LRATD2 LY6G6C MAB21L4 MAFB MAP3K9 MFSD6 MPP7 MPZL2 MPZL3 MUC15 MYCL MYH14 NECTIN1 NECTIN4 NKPD1 NR4A2 NRARP NRN1 OXCT1 PANK1 PERP PFKFB2 PGLYRP4 PIGZ PIK3C2B PKP1 PKP3 PLA2G4D PLA2G4E PLA2G4F PLBD1 PLPP6 PNLIPRP3 POF1B PPP2R2C PRRG2 PRSS8 PSAPL1 PSORS1C2 PTPRZ1 PYDC1 RAB25 RASSF5 RASSF9 RDH12 RFLNB RHBDL2 RHCG RIPK4 RNASE7 RNF222 RNF39 S100A7 S100A8 S1PR5 SACK1B SACK1C SACK1H SBSN SCEL SCG2 SCNN1A SCNN1B SCRIB SDC1 SDR16C5 SDR42E1 SDR9C7 SERPINB13 SERPINB2 SERPINB3 SERPINB5 SFN SFRP4 SGPP2 SIPA1L1 SLC15A1 SLC37A1 SLC37A2 SLC39A2 SLC5A1 SLITRK6 SLURP1 SMPD3 SNX10 SOX7 SP6 SPINT1 SPRR2B SPRR2D SPRR2E SPRR2G SPRR4 SPRR5 SPTBN2 SPTSSB ST3GAL6 STK26 STRIP2 SULT2B1 SYT8 TC2N TCHH TCN1 TFPI2 TGFA TGM1 TGM5 THSD1 TINCR TMEM125 TMEM154 TMEM184A TMPRSS11D TMPRSS11F TMPRSS13 TNS4 TTC9 VAMP8 WFDC5 XG ZBTB7C ZNF365 ZNF750
Column: 13770_2023_621_MOESM3_ESM.xlsx-Sheet1-gene_id

Genes (283): A2ML1 AADACL2 ABCA12 ABHD12B ABLIM1 ACP7 ADAP2 ADGRF4 ADGRG6 ADTRP AFAP1L2 ALDH3B2 ALOX12B ALOXE3 ANK3 ANKRD22 ANO9 AP1G2 ARAP2 AREG ARG1 ARHGAP27 ARHGAP40 ASPRV1 ATP12A ATP6V1C2 AVPR1A AZGP1 BBOX1 BPIFC C1orf116 C7 CA2 CALML3 CALML5 CAMSAP1 CAPNS2 CARD18 CASP10 CASP14 CASZ1 CCDC85C CCN5 CD36 CDH1 CDSN CELSR2 CEP76 CERS3 CGN CHL1 CHMP4C CHP2 CMTM8 CNFN COL17A1 COMP CRCT1 CSF3 CST6 CSTA CXADR CYP19A1 CYP3A5 CYP4F22 DAPL1 DAPP1 DDIT4L DHRS9 DLX3 DMKN DNASE1L2 DSC1 DSC2 DSG1 DSG3 DSP DUOX1 DUSP22 DUSP5 EFNA1 EIF1AY ELMOD1 ELOVL7 EPHX3 EPN3 EPPK1 EPS8L1 ESRP1 ESRP2 ESYT3 EVI2A EVPL FAM110C FAT2 FGFR3 FLG FLG2 GALNT13 GAS7 GATA3 GATM GFOD1 GJB6 GNAL GPR87 GPX3 GRHL3 GSDMA HAL HOOK1 HOPX HOXB4 HOXB5 HOXB7 HOXC8 HPGD HPSE HRNR IQANK1 IVL JUP KCNC4 KDF1 KLC3 KLK1 KLK13 KLK6 KLK7 KPLCE KPRP KRT1 KRT10 KRT14 KRT16 KRT23 KRT5 KRT6A KRT6B KRT6C KRT77 KRT78 KRT80 KRTDAP LAD1 LAMB4 LCE1B LCE1C LCE1E LCE2A LCE2B LCE2C LCE3E LCE5A LCE6A LGALS7 LGALS7B LGALSL LLGL2 LRATD2 LY6G6C MAB21L4 MAFB MAP3K9 MFSD6 MPP7 MPZL2 MPZL3 MUC15 MYCL MYH14 NECTIN1 NECTIN4 NKPD1 NR4A2 NRARP NRN1 OXCT1 PANK1 PERP PFKFB2 PGLYRP4 PIGZ PIK3C2B PKP1 PKP3 PLA2G4D PLA2G4E PLA2G4F PLBD1 PLPP6 PNLIPRP3 POF1B PPP2R2C PRRG2 PRSS8 PSAPL1 PSORS1C2 PTPRZ1 PYDC1 RAB25 RASSF5 RASSF9 RDH12 RFLNB RHBDL2 RHCG RIPK4 RNASE7 RNF222 RNF39 S100A7 S100A8 S1PR5 SACK1B SACK1C SACK1H SBSN SCEL SCG2 SCNN1A SCNN1B SCRIB SDC1 SDR16C5 SDR42E1 SDR9C7 SERPINB13 SERPINB2 SERPINB3 SERPINB5 SFN SFRP4 SGPP2 SIPA1L1 SLC15A1 SLC37A1 SLC37A2 SLC39A2 SLC5A1 SLITRK6 SLURP1 SMPD3 SNX10 SOX7 SP6 SPINT1 SPRR2B SPRR2D SPRR2E SPRR2G SPRR4 SPRR5 SPTBN2 SPTSSB ST3GAL6 STK26 STRIP2 SULT2B1 SYT8 TC2N TCHH TCN1 TFPI2 TGFA TGM1 TGM5 THSD1 TINCR TMEM125 TMEM154 TMEM184A TMPRSS11D TMPRSS11F TMPRSS13 TNS4 TTC9 VAMP8 WFDC5 XG ZBTB7C ZNF365 ZNF750
Column: 13770_2023_621_MOESM3_ESM.xlsx-Sheet1-gene

Paper: PMC10987437
